Source: Rummagene, which extracts columns of genes from supplementary tables. Genes are given as human symbols even where the study used another organism, and not in the table's order.

Genes (17): SOX2, ATF4, MIXL1, HAND1, TBXT, RBFOX1, SMG6, EOMES, FOXA2, POU5F1, HIC1, SOX17, FABP7, SOX1, NANOG, PAX6, WLS
Column: sciadv.adt0534_sm.pdf-13-ID

Genes (12): PAX3, EPHA5, FZD1, BMP4, TFAP2C, SERPINE1, TBX15, COL4A3, FOXG1, FZD5, SIX3, FOXD3
Column: sciadv.adt0534_sm.pdf-14-CDH18

Paper: PMC12346275
